Gene lists read by software from the paper's tables and supplementary files (Rummagene). Names were converted to human gene symbols, whatever the organism studied; row order is not kept.

Genes (509): RABL6, ROCK2, RORA, TNF, CD40, SREBF1, FOXO4, ATP8A2, MAP3K1, TP73, MAPK9, NFKBIA, CYP7A1, MAPK14, JAK2, CD44, SHC1, LIF, RPS6KB1, HIPK2, PTGS2, CAV1, HOXD10, RASSF1, SOX2, UCP1, PAX7, S100A9, PPP1R13L, TIMP1, ADIPOQ, ERBB3, SPDEF, BGN, MLX, SASH1, PIK3R1, CCL5, NPC1, PRKCA, PPARGC1A, NR1H3, FGF19, NRG1, HTT, INSIG1, FGF1, KLF5, MYC, TGFB3, CXCL12, CEBPD, LEPR, RBL2, IRF5, SYVN1, XDH, CTSG, MAP2K1, PNPLA2, AGTR1, ADCYAP1, HLX, PIM1, INHA, IRF1, HIF1A, NUPR1, PROC, TCF3, IL10, LMNA, BSG, GJA1, INSR, PTH, EPAS1, MYOC, EGR1, NFKB1, SAMSN1, ZEB1, DOCK8, TNFSF11, PRNP, CREBBP, MAVS, PTEN, PRKD1, MAPK1, EGF, CYP51A1, CYB5R4, IGF1R, IL11, FGF7, RAC1, FGF2, NR1H2, BMP7, IL6, TSC22D3, SOCS3, IFNA2, BDNF, KDM1A, HAND2, ERBB2, FDFT1, ELF4, LONP1, E2F3, BMP6, LMNB1, LGALS1, ZFHX3, CDKN1A, TCF7L2, SIRT6, IL6R, TGFB1, MTA1, PTTG1, CD38, MAP2K6, DUSP1, PDX1, DCN, NEUROG1, ANGPT2, SCAP, WNT3A, APC, SNAI2, AGER, PRKG1, SMARCD3, HNRNPK, NR3C1, SMARCA4, IRF4, SKIL, ETV5, RUNX3, IGF2, KLF15, ATIC, HNF1B, LGALS3, BRCA1, KLF2, RIPK2, CEBPB, FOXO1, ALDH2, H1-6, RXRA, EZH2, NFKB2, USP18, IFNA1, SMAD4, EGFR, SPHK1, FOXM1, GDF9, CCNK, PTK2, MKNK1, DBI, COPS5, C5, IRF8, PRKCD, NKX2-5, CDX1, CFTR, CDK9, NOTCH1, IRF3, PPP2CA, STAT6, MAPK3, ZBTB16, TNFSF10, CAT, DNMT3B, GCK, RUNX2, UPF1, SPRY2, ADRB2, BMP2, ERG, MMP9, MYOD1, NFYA, ETS1, SPP1, SELP, IGF1, WWTR1, AHR, EFNA2, GSK3B, PRKAA2, ING1, SELPLG, GDF2, IFNG, MYD88, FOXP1, GAST, ACKR2, CEBPA, PLG, SKI, NDRG1, E2F1, NQO1, EDN1, CCN2, CREM, ADORA2A, TOB1, ACKR3, PRKAA1, ID3, GAB2, SRC, LEP, ASXL1, IL12B, WNT1, ACACB, EIF2AK4, IL4, BCL6, GPS2, SMAD1, FAS, MITF, IRF7, PCYT1A, HRAS, CD5, TLR3, ROCK1, MEOX2, DDX17, PPARGC1B, CXCR4, CRTC2, IFNAR1, EP300, PRKCB, RARB, SP1, IFI16, MSTN, IFIH1, CST5, ATP7B, HSPA5, RB1, WNT5A, ILK, IL5, SMARCB1, MMP2, NR4A1, INS, TGFBR2, RETN, MMP3, FN1, F7, ZFP36, AKT1, HNF1A, ACVRL1, OSM, HOXA3, SLC13A1, SP3, TBXT, PIK3CA, FADD, VEGFA, CD40LG, KLF3, PAX3, MED1, MYOCD, JUN, H1-1, PLOD1, ACLY, CNTF, VCAN, IKBKB, NOS2, PEX5L, DGCR8, PML, HNF4A, MACROH2A1, REL, TP53, LCAT, SRF, PRKCQ, VHL, IL1B, RAF1, FHL2, TCF4, TLR7, SREBF2, MET, PTPN1, STAT4, PAK1, DYRK1A, ACOX1, DTX1, FBXO32, EBF1, IKBKE, APOE, CDC42, TICAM1, TRIM24, SHH, MYBL2, ELK1, ATF3, MLXIPL, ERBB4, MTOR, ALDH1A2, NGF, RTN4, MEF2C, HDAC5, THRB, MAPK8, MAP2K3, RAE1, IKBKG, GH1, NKX2-3, SPARC, CBX5, KITLG, FGF4, FOS, BCL3, NCOR1, SMAD7, FGF21, PPARA, F2, RBM5, ZBTB20, HDAC3, PRKCE, JUNB, GLI1, NCOA1, SCP2, CD28, RIGI, S100A8, GLI2, NR1I2, CCN1, BRAF, KRAS, AGT, MBTPS1, NME1, EPO, NFE2L2, AR, HBEGF, BCL2, RARA, YAP1, FLT1, NR1I3, CR1L, IL1A, HEY1, ZBED6, MAP2K4, CCND1, ABCA1, SOCS1, APP, MAP2K7, IL12A, GATA4, IFNB1, MYB, THRA, IGFBP3, FGF8, SOAT1, ELOVL5, PTPN11, EGR2, ID2, FGFR1, TMSB4X, DICER1, MYCN, SNAI1, STAT1, F2R, ESR1, XBP1, KDM5A, CD9, GPER1, IL6ST, SOCS2, WT1, UBE2I, BTNL2, IL13, PRKACA, MAP3K7, FBN1, SCARB1, LIMS1, FGFR2, LRPAP1, CSF1, IL2, TLR4, GATA1, FASN, PRKCZ, ESR2, NPC2, PPARG, INSIG2, SMAD3, CHUK, HSF1, MTPN, FMO3, LRP1, ACTL6A, FOXO3, NPPB, DDX5, HIC1, IL17A, RPSA, POR, NFATC2, IL3, COL18A1, ABL1, ATF4, KLF4, CD24, NR0B2, CDK5, OGA, PGR, TSC2, FZD9, STAT3, PRL, IRS1, SIRT2, RHOA, EIF4E, HGF, TBX5, TET2, SIRT1, LPIN1, TWIST1, HOXC6, DIO2, RBPJ, PRKCI, RET, RAPGEF3, TGFB2, CDH1, TRPC1, FGF10, HMGA1, PIAS1, TRAP1, TP63, CREB1, BTK, BRD2, AGTR2, JAG1, ABCB4, JAK1, CTNNB1
Column: Supplementary_Data3.xlsx-Upstream_Analysis-Table_SV_Upstream_analysis_by_IPA
Caption: by Shanghai GeneChem Co., Ltd. The sequences of the sgRNA oligonucleotides are listed in **Table SI**

Genes (19): POR, IFNAR1, SREBF2, IFNG, ATP7B, INSR, RIPK2, PEX5L, SIRT2, SKIL, IKBKG, INSIG1, SCAP, MAPK14, INSIG2, CD28, SREBF1, LMNB1, PPARGC1B
Column: ijmm-46-03-1225.nxml--Upstream_regulator
Caption: <−2. The top 15 activated and top 15 inhibited upstream regulators are listed in **Table I**  A list of 30 representative upstream regulators of RhoESCAPSREBF2SREBF1INSRMiboleroneIsoquercitrinRosuvastatinSIRT2EzetimibeAtorvastatinLovastatinATP7BItavastatinPirinixic acidPPARGC1BDecitabineIFNAR1INSIG2RIPK2SKILLMNB1PEX5LPoly rI: rC - RNAIFNGIKBKGCD28MAPK14INSIG1PORCholesterol

Paper: PMC7388835
